Paper: PMC13638199
Gene lists read by software from the paper's tables and supplementary files (Rummagene). Names were converted to human gene symbols, whatever the organism studied; row order is not kept.

Column: elife-110341-data1.xlsx-Figure_6B-Unnamed_1
Genes (18): VEGFA, IL22, IL17F, CXCL10, CSF3, IL2, CCL5, IL15, CXCL9, IL6, CCL2, FGF2, IL13, TNF, IL10, IL5, IL4, IL1A
